Paper: PMC11101209
Gene lists read by software from the paper's tables and supplementary files (Rummagene). Names were converted to human gene symbols, whatever the organism studied; row order is not kept.

Column: v319.xml-Table_1-Name
Genes (13): ALKBH5 CHD7 DGCR8 DHX33 DOCK4 EXOSC10 H2BC21 MYC MYCN NPM1 PKM SOD2 YAP1
